Paper: PMC8230018
Gene lists read by software from the paper's tables and supplementary files (Rummagene). Names were converted to human gene symbols, whatever the organism studied; row order is not kept.

Column: cells-10-01413.nxml--Gene_OMIM
Genes (17): CLCN5 CTNS CUBN EHHADH GATM HNF4A LRP2 OCRL SLC34A1 SLC36A2 SLC3A1 SLC4A4 SLC4A5 SLC6A19 SLC7A7 SLC7A9 TRPC3
